Paper: PMC11805266
Source: Rummagene, which extracts columns of genes from supplementary tables. Genes are given as human symbols even where the study used another organism, and not in the table's order.

Column: JPBS-16-3699.nxml-Table_1-S_no
Genes (5): F2, F5, F3, F7, ATP5PF
